Gene lists read by software from the paper's tables and supplementary files (Rummagene). Names were converted to human gene symbols, whatever the organism studied; row order is not kept.

Genes (27): FBXO16 SIRT3 COL16A1 NAT2 PNKD FAM241A AOX1 CSF1R PSG11 COL23A1 MYO1B HDGFL1 TIPARP GMCL1 YIPF1 STIM1 LDLR NR4A2 LPA PTPRD SSNA1 ALOXE3 DCPH1 VPS11 ZFR TLE3 CPA6
Column: 41598_2024_69069_MOESM3_ESM.xlsx-ST_1-Unnamed_9

Genes (49): IFT25 IFITM3 CCDC170 TIPARP SLC12A2 SNRNP27 DIO1 ANXA4 STIM1 RNF26 MTMR12 STAT4 TIFA LSAMP GPD2 SCGB1C1 CSF1R GPBAR1 NLRP6 TMBIM1 HINFP GMCL1 TMEM203 SLC37A4 RIC8A MXD1 VPS11 TPRN MED21 GUCY2D PEF1 PTPRD BET1L CYSRT1 YIPF1 AAMP HCRTR1 HMBS ARPC2 ANAPC2 UAP1L1 MYO1B PNKD SIRT3 SSNA1 FBN2 SAPCD2 MAN1B1 PSMD13
Column: 41598_2024_69069_MOESM4_ESM.xlsx-Sheet1-Unnamed_8; 41598_2024_69069_MOESM4_ESM.xlsx-Sheet1-Unnamed_9

Genes (40): EPHB6 WFDC2 HSPB6 CD46 MYL6B NBL1 NRXN3 TFF3 PIANP B4GALT1 CCN5 SEMA4B EPHA1 MYL3 MAT2B LEFTY2 CHRDL1 DSC2 FSTL3 DCLK1 TAGLN IL15RA IGFLR1 CMPK1 GDF15 CLEC2B CPLX2 KLK14 TNFRSF11B TREM2 VWC2 RSPO1 ROR2 FLRT2 PTN KLK10 SPINK7 IL2RB SCARF2 ADAMTSL1
Column: 41598_2024_69069_MOESM11_ESM.xlsx-ST_9-Supplementary_Table_9_Proteomic_correlates_of_iLGS_stratified_by_gender

Paper: PMC11358495
